Gene lists read by software from the paper's tables and supplementary files (Rummagene). Names were converted to human gene symbols, whatever the organism studied; row order is not kept.

Genes (111): ABCA9, ADAMTS15, AGO2, AGO3, AKT3, ATM, ATP2A2, CALCR, CALD1, CALN1, CASD1, CEP41, CHL1, CLASP2, CLK1, CREBRF, CRK, CYLD, CYP7B1, DECR1, DEUP1, DLC1, EFNA3, ELMO1, ENPP1, FIGN, FRK, FSTL3, FTO, FXR1, GABRB1, GAN, GHR, HHIP, HIF1A, HK2, IDE, IL17A, ILRUN, INSR, KLF12, LAMTOR3, LRIG2, MAF, MEX3C, MFAP5, MYLK4, NAPEPLD, NAV3, NEURL1B, NIPAL2, NPAS3, NPL, NRAS, NUFIP2, PANK2, PAPOLG, PDE3A, PDHA1, PFN2, PITPNA, PKIA, PKNOX1, PLXNA4, POU4F1, PPP1R16B, PRKAA2, PSME3, PTGER3, PURB, RANBP17, RC3H1, RFESD, RPA1, RPRD2, RPS6KA3, RYBP, SEPTIN7, SETBP1, SIX1, SLC44A1, SOCS5, SP3, SPATS2, SRD5A1, ST8SIA2, STRN3, TANC2, TMED7-TICAM2, TMEM98, TMX1, TNIK, TOR1AIP2, TP53, TRA2B, TRPM3, TWIST1, UBE2N, UNC5B, UPP2, USP6NL, VAMP1, VCF1, YTHDF3, ZC3H14, ZFAND5, ZFPM2, ZKSCAN1, ZMAT1, ZNF292, ZNF704
Column: 12865_2026_844_MOESM3_ESM.xlsx-TargetScan-Target_gene

Genes (220): A2ML1, ABCB10, ACTR2, ADAM10, ADAM7, ADNP, AGGF1, AGO2, AGO3, AKAP13, AKT3, ANKRD44, AQP4, ARMC8, ASXL2, ATP2A2, ATP6V0A2, BCR, BLOC1S5, BNC2, BTLA, CASD1, CBLL1, CDIN1, CDK16, CEP95, CHL1, CLASP2, CLDN1, CLK1, CLTB, CNOT1, CNTN2, COL25A1, COL6A6, CP, CRK, CUX1, CYLD, CYP7B1, CYTIP, DCLRE1C, DCTN4, DISC1, DLG5, DTX3L, EIF2AK3, ELK4, ENTPD7, ERLIN1, ERN1, EXOC4, EXOC8, FAM120AOS, FAM170A, FAM237A, FAM76B, FBXL3, FEM1C, FKTN, FSBP, FXR1, GAB1, GABPA, GABRA6, GAREM1, GAS7, GFAP, GFM2, GLS, GLYAT, GMCL1, GREM1, GRM3, HIF1A, HIPK3, HLA-DQB1, HPDL, HTR1F, IFI44L, IL26, ILRUN, IPCEF1, KCNH8, KDM4D, KPNA4, KRT38, LEPR, LIG4, LPIN2, LRCH1, LRRC37A3, LRRC4, LRRC75A, LUC7L, LYN, MAGEA1, MAGEA2, MAGEA2B, MAGEA4, MANEA, MAP1B, MAP3K19, MAPK10, MBNL2, ME1, MEAF6, MEGF9, MEIOC, MFAP3, MLANA, MLLT10, MORF4L2, MS4A12, MTARC2, MTPN, NAA15, NAMPT, NAPEPLD, NAPG, NCAPH, NEUROD4, NIPAL2, NIPBL, NPAS3, OAS2, OPCML, OXR1, PABIR3, PANK2, PAPOLG, PCBP2, PEX5L, PFN2, PHACTR4, PITPNA, PLCL2, PPHLN1, PPP1R16B, PPP2CB, PRKACB, PSME3, PTPN12, PXK, RAB22A, RAB3GAP1, RAD54B, RBM27, RC3H1, RFX3, RGS6, RILPL2, RMP64, RPE, RPS6KA5, RSPO4, SAP30L, SEC22C, SEC63, SERINC4, SERPINA1, SERPINB5, SGCZ, SH3GLB1, SHC4, SHROOM4, SIAH3, SIX1, SLC36A3, SMARCAD1, SMURF2, SNX18, SOCS5, SPAG9, SPIRE1, STRN, STRN3, STXBP1, STXBP4, SUSD5, TADA1, TAF5L, TBC1D14, TBC1D15, THBS1, TIAM1, TMED2, TNIK, TNPO1, TOPORS, TP63, TPM1, TPR, TRA2B, TRDN, TRIM71, TSC1, UBN2, UBR7, UCHL1, UGT8, UPP2, URM1, USF3, USP15, VCF1, VPS13C, WAPL, WASL, WFDC11, YIPF6, YTHDF3, ZFAND5, ZFPM2, ZKSCAN4, ZMAT1, ZNF207, ZNF317, ZNF326, ZNF345
Column: 12865_2026_844_MOESM3_ESM.xlsx-miRWalk-Gene_Symbol

Genes (35): AGO2, AGO3, AKT3, ATP2A2, CASD1, CHL1, CLASP2, CLK1, CRK, CYLD, CYP7B1, FXR1, HIF1A, ILRUN, NAPEPLD, NIPAL2, NPAS3, PANK2, PAPOLG, PFN2, PITPNA, PPP1R16B, PSME3, RC3H1, SIX1, SOCS5, STRN3, TNIK, TRA2B, UPP2, VCF1, YTHDF3, ZFAND5, ZFPM2, ZMAT1
Column: 12865_2026_844_MOESM3_ESM.xlsx-intersection-35_common_elements_in_TargetScan_and_miRWalk

Paper: PMC13540948
